Source: Rummagene, which extracts columns of genes from supplementary tables. Genes are given as human symbols even where the study used another organism, and not in the table's order.

Genes (8): ANPEP, CD14, CD19, CD22, CR2, FUT4, ITGB2, MME
Column: elife-93485-fig2-figsupp1-data1.xlsx-Fig_S3A-MouseID_1; elife-93485-fig3-data1.xlsx-Fig_3E-MouseID; elife-93485-fig3-data1.xlsx-Fig_3E-MouseID_1; elife-93485-fig3-data1.xlsx-Fig_3E-MouseID_2; elife-93485-fig3-data1.xlsx-Virus_PokeData-MouseID; and 1 more

Paper: PMC10994666
